Gene lists read by software from the paper's tables and supplementary files (Rummagene). Names were converted to human gene symbols, whatever the organism studied; row order is not kept.

Genes (2320): AASDHPPT AATF ABCA2 ABCA3 ABCA5 ABCA9 ABCB7 ABCC8 ABCD2 ABCD3 ABCG2 ABHD10 ABHD3 ABI1 ABR ABRAXAS1 ABTB2 ACACA ACAT2 ACBD3 ACBD7 ACOT13 ACSL6 ACSS3 ACTA2 ACTG2 ACTL6A ACTN2 ACTR3 ACTR6 ADAM11 ADAM12 ADAMTS10 ADAMTS12 ADAMTSL3 ADCY1 ADCY2 ADCY4 ADCY8 ADD2 ADGRA2 ADGRF4 ADGRG4 ADGRG7 ADGRL3 ADH5 ADO ADRA2A AFAP1L2 AFF2 AFG2A AGAP2 AGGF1 AGK AGL AGPS AHCYL2 AHDC1 AHNAK AHNAK2 AHR AIFM3 AIMP1 AIP AJAP1 AK5 AKAP12 AKAP7 AKR1A1 ALAS1 ALCAM ALDH1A2 ALDH1A3 ALG10 ALG3 ALKBH7 AMACR AMER2 AMN1 AMZ2 ANGPTL1 ANK2 ANK3 ANKEF1 ANKH ANKRD11 ANKRD13B ANKRD13C ANKRD45 ANKRD46 ANKRD6 ANKS1A ANO5 ANOS1 ANP32E ANPEP ANTXR2 ANXA3 ANXA5 ANXA6 AP1G1 AP3D1 AP3M1 AP3M2 AP5M1 APC2 APEX1 APLF APOD APPBP2 AQR ARAP2 ARB2A ARFGAP3 ARFGEF3 ARG2 ARHGAP1 ARHGAP11A ARHGAP17 ARHGAP29 ARHGAP5 ARHGEF11 ARHGEF15 ARHGEF3 ARHGEF7 ARID1A ARID1B ARID4A ARK2C ARL10 ARL13B ARL3 ARL5B ARL6IP5 ARL8B ARMC1 ARMCX1 ARRB1 ARRDC3 ARSK ARV1 ASAH1 ASB13 ASB8 ASCC1 ASCC3 ASF1B ASIC1 ASIC2 ASIC5 ASPM ASPN ASTN2 ASZ1 ATAD2 ATCAY ATE1 ATL2 ATN1 ATP13A5 ATP1A2 ATP1B1 ATP2A2 ATP2B2 ATP5F1A ATP5F1B ATP5F1C ATP6V0D2 ATP6V0E1 ATP6V1A ATP6V1C1 ATP6V1D ATRN ATRNL1 AURKB AXL AZI2 AZIN1 B3GALT2 B4GALNT2 BACE1 BACE2 BACH1 BAG4 BAHCC1 BANK1 BARD1 BATF2 BAZ1A BAZ2A BBOF1 BBS1 BBS10 BBS2 BBS4 BBS7 BBS9 BBX BCAT1 BCKDHB BCL11A BCL11B BCL2L11 BCL9L BCLAF1 BCORL1 BEGAIN BEND4 BEND7 BEX3 BFAR BGN BICD2 BICRA BIRC5 BLM BLOC1S6 BLTP3B BMAL2 BMP4 BMP5 BMP6 BMP7 BNC2 BPNT2 BRCA1 BRD2 BRD4 BRINP2 BRIP1 BRPF1 BRWD3 BSN BSPRY BTBD1 BTBD3 BTF3 BTF3L4 BTG3 BUB1 BUB1B BUB3 BZW1 BZW2 C11orf24 C11orf71 C11orf87 C16orf89 C1S C1orf115 C1orf87 C2CD3 C2orf69 C3 C4orf33 C5orf22 C5orf24 C7 CA1 CABIN1 CACNA1B CACNA1D CACNA1G CACNA1H CACNA1I CACNA2D1 CACNA2D2 CACNG2 CACNG4 CACNG7 CADM1 CALCOCO1 CALCR CALCRL CALHM5 CALN1 CALY CAMK2D CAMTA2 CAND1 CAPN7 CAPRIN1 CAPZA1 CAPZA2 CARD10 CASD1 CASKIN1 CASP3 CASP8AP2 CATSPERE CAV1 CAVIN2 CBLB CBLL1 CBLN2 CC2D1A CCBE1 CCDC120 CCDC149 CCDC18 CCDC186 CCDC50 CCDC80 CCDC91 CCDC92 CCL2 CCNA2 CCNB1 CCNB2 CCNE2 CCNG1 CCNT1 CCNT2 CCSER1 CCT2 CCT4 CD14 CD248 CD34 CD40 CD40LG CD46 CD63 CD96 CDADC1 CDC14A CDC20 CDC40 CDC42BPB CDC42EP4 CDC6 CDC73 CDCA2 CDCA5 CDCA7 CDCA7L CDCA8 CDH11 CDH12 CDH18 CDH2 CDH20 CDH4 CDH5 CDH6 CDH7 CDH8 CDIN1 CDK2 CDK8 CDKAL1 CDKN2AIP CDKN3 CELSR1 CELSR2 CEMIP CENPA CENPE CENPF CENPI CENPK CENPU CEP120 CEP15 CEP170B CEP192 CEP55 CEP97 CETN3 CFAP263 CFH CFL1 CFTR CGGBP1 CHD5 CHD6 CHEK1 CHERP CHGB CHI3L2 CHMP2B CHMP6 CHRDL1 CHRM3 CHRNA5 CHRNB3 CHST9 CHURC1 CIART CIBAR2 CIC CIDEB CIZ1 CKAP2L CLCA1 CLCA2 CLCA4 CLCN4 CLCN6 CLDN11 CLHC1 CLIC4 CLINT1 CLN5 CLPB CLSTN1 CLSTN2 CLTCL1 CMBL CMIP CMPK1 CMSS1 CNIH2 CNKSR1 CNN1 CNOT3 CNOT7 CNOT8 CNR1 CNTLN CNTN4 CNTN5 CNTN6 COG5 COL18A1 COL1A1 COL1A2 COL25A1 COL3A1 COL5A1 COL6A2 COL6A3 COLEC12 COMMD1 COMMD10 COMMD2 COPB1 COPS2 COPS4 COPZ1 COX16 COX6B1 COX6C COX7A2L CPAMD8 CPD CPED1 CPNE3 CPNE5 CPPED1 CPSF2 CPSF3 CPSF7 CPVL CRABP1 CRABP2 CRAMP1 CRB1 CREB1 CREB3L1 CREB3L2 CREB5 CREBBP CREBRF CREG1 CRHR1 CRIM1 CRIP2 CRNKL1 CRTC1 CRTC3 CRY1 CRYL1 CSDC2 CSE1L CSF1 CSMD1 CSMD2 CSN1S1 CSN3 CSNK1G3 CSPG5 CSRNP2 CSTF1 CSTF2T CTDSP1 CTDSPL2 CTHRC1 CTNNA2 CTSK CTTNBP2 CUL2 CUL3 CUL5 CUTA CWF19L2 CX3CR1 CXCL12 CXCL9 CXXC4 CYB5D1 CYB5R4 CYBRD1 CYFIP2 CYP17A1 CYP1B1 CYP2C18 CYREN CYSLTR1 CYYR1 DAB2 DAB2IP DACH1 DAGLA DAND5 DAO DCAF7 DCC DCK DCN DCP1A DCP2 DCPH1 DCTN2 DDI2 DDR2 DDX25 DDX3X DDX46 DDX55 DEDD DEGS2 DEPDC5 DESI2 DGKA DHH DHX32 DHX36 DHX57 DHX8 DIAPH1 DIAPH3 DIP2C DIRAS2 DIRAS3 DIS3 DISP2 DKK1 DKK2 DLG5 DLGAP2 DLGAP4 DLGAP5 DLX3 DMAC2 DNAH11 DNAH12 DNAH9 DNAI3 DNAJA2 DNAJB4 DNAJC10 DNAJC11 DNAJC18 DNTT DNTTIP2 DOCK3 DOCK4 DOCK5 DOCK9 DOK3 DOK6 DOT1L DPF3 DPH6 DPYSL5 DR1 DRAM2 DRAXIN DSEL DSG3 DSN1 DSP DTL DTNA DTX1 DYNC1I2 DYNC1LI1 DYRK1A E2F1 E2F7 E2F8 EAPP ECD ECHDC1 ECM2 ECSIT ECT2 EDNRA EEA1 EEPD1 EFEMP1 EFHD1 EFNA2 EGFLAM EGLN3 EHD2 EID1 EIF1AX EIF2A EIF2B2 EIF2S1 EIF3G EIF3H EIF3M EIF4E3 EIF4G1 EIF6 EIPR1 ELAVL3 ELK3 ELMOD2 ELOVL1 ELOVL2 EMCN EMID1 EMP1 EMP2 EMSY ENOX2 ENPP6 ENTPD7 EOMES EP300 EP400 EPB41L1 EPB41L3 EPC1 EPHA3 EPHA4 EPHA5 EPHA7 EPHB1 EPM2AIP1 EPRS1 EPS15L1 EPS8L2 ERBB2 ERCC8 ERGIC2 ERGIC3 ERO1A ESAM ETFRF1 ETHE1 ETNK1 ETS1 ETV5 ETV6 EVI2A EVL EXO1 EXOC5 EXTL2 EYA4 F13A1 F2R F3 F5 FABP2 FABP3 FABP6 FABP7 FADS3 FAM111B FAM117B FAM135A FAM171B FAM20A FAM222B FANCB FANCD2 FAP FARP1 FASN FASTKD1 FASTKD2 FAT1 FBLIM1 FBLN5 FBN1 FBXL19 FBXL3 FBXL5 FBXL7 FBXO27 FBXO5 FBXO8 FBXW8 FCAR FCGR2A FCN1 FEM1B FEM1C FERRY3 FEZF2 FGF9 FGFR2 FGL2 FH FICD FKBP10 FKBP11 FKBP4 FKBP7 FLI1 FLNC FLRT1 FLRT2 FLVCR2 FMOD FNBP1 FNTB FOXA2 FOXC1 FOXC2 FOXD1 FOXJ2 FOXM1 FOXN2 FOXP1 FRMD4A FRS2 FSHR FUBP1 FUCA2 FUNDC1 FUT5 FXYD2 FYB2 FYTTD1 FZD2 FZD4 FZD8 G2E3 GAB1 GAB2 GABBR2 GABPA GABRA1 GABRA2 GABRA4 GABRA5 GABRB1 GABRB2 GABRB3 GALC GALK2 GALNT1 GALNT10 GALNTL5 GBA2 GDA GDAP1L1 GDI2 GDPD4 GET3 GFM1 GFM2 GFPT1 GFPT2 GGA3 GGH GGT6 GIGYF1 GIN1 GINS1 GINS2 GINS3 GIT1 GJA1 GJA5 GJB6 GJC1 GJC3 GK2 GLCCI1 GLCE GLI3 GLP2R GLT1D1 GMDS GMFG GMNN GMPR2 GMPS GNA13 GNAI3 GNAL GNG3 GNG7 GNL2 GNPAT GNPDA1 GNPDA2 GOLGA1 GOLGA3 GOLGA5 GOLPH3L GOPC GPC3 GPC4 GPD1L GPD2 GPN1 GPR12 GPR156 GPR158 GPR162 GPR171 GPR176 GPR19 GPR22 GPR37 GPR75 GPRASP3 GPRIN1 GPX3 GPX7 GPX8 GRAMD2B GRAMD4 GRB10 GRB14 GREM2 GRIA4 GRIK4 GRIN1 GRIN2A GRIN2B GRIN3A GRM2 GRM7 GRP GRPEL2 GSDME GSKIP GSN GSTA3 GSTM2 GTF2H5 GTF3C3 GTPBP10 GTPBP8 GTSE1 GUCA1C GUCY1A1 GUCY2F GULP1 H1-1 H1-2 H1-3 H1-5 H2AC12 H2AC15 H2AC16 H2AC21 H2AC4 H2AX H2BC14 H2BC17 H2BC3 H2BC5 H3C10 H3C11 H3C12 H3C2 H3C3 H3C4 H3C7 H4C1 H4C13 H4C2 H4C9 HACE1 HCCS HCFC1 HCFC2 HCN4 HCRTR2 HDAC2 HDAC4 HDAC7 HDAC9 HDIP1 HDX HECTD4 HECW1 HELLS HERC2 HERC3 HEY1 HFM1 HID1 HIPK3 HIRA HIVEP3 HJURP HMGA2 HMGB2 HMGCLL1 HMGCR HMGCS1 HMOX2 HNMT HNRNPLL HOXB3 HOXC8 HPS3 HPS5 HS2ST1 HSD17B11 HSDL2 HSF2 HSPA13 HSPA4 HSPB1 HSPE1 HTN1 HTT HUWE1 ICE2 ID2 IDE IER3IP1 IFI44 IFIT5 IFITM1 IFNGR1 IFRD1 IFT20 IFT52 IFT74 IGBP1 IGDCC3 IGF2BP1 IGF2R IGFBP4 IGSF21 IGSF3 IKZF4 IL12RB2 IL18R1 IL1RAP IL1RAPL2 IL2 IL34 ILDR2 IMP4 INIP INPP5E INSIG1 INTS12 INTS6 INTS7 IPO11 IPO5 IPO7 IQCE IQGAP2 IRF4 ISLR ITGA11 ITGA2 ITGA5 ITGA6 ITGA8 ITGAX ITGB3BP ITGB4 ITGB8 ITGBL1 ITIH2 ITIH5 ITPR1 ITPR2 ITSN2 IVD JADE3 JAK1 JAML KANK2 KANSL1L KBTBD3 KBTBD4 KBTBD6 KBTBD7 KCMF1 KCNB2 KCND2 KCNF1 KCNH8 KCNIP1 KCNJ10 KCNJ3 KCNK2 KCNK9 KCNN2 KCNQ2 KCNQ5 KCTD2 KDELR3 KDM2A KDM3A KDM5B KDM6A KDR KERA KIAA0513 KIAA0586 KIAA0753 KIF11 KIF13A KIF14 KIF15 KIF16B KIF18A KIF1A KIF1B KIF20A KIF20B KIF21B KIF23 KIF27 KIF2C KIF3C KIF4A KIF5B KIF5C KIFC2 KITLG KLC1 KLHDC1 KLHL14 KLHL32 KLHL4 KLHL5 KLHL7 KLHL9 KLKB1 KMO KMT2B KMT2C KMT2D KNL1 KNTC1 KPNA1 KPNA4 KPNA5 KRT222 KRT40 KRTAP21-2 KRTAP5-3 L2HGDH L3MBTL4 LACTB LAMA1 LAMA2 LAMC3 LANCL1 LAPTM4B LAPTM5 LARP1 LBH LCA5 LCLAT1 LCMT2 LCN12 LCORL LDAF1 LDHA LDLRAD4 LEKR1 LGALS1 LGALS3 LGALS3BP LGI1 LGI4 LGR4 LHFPL4 LHX2 LIFR LIN7A LIN9 LIPG LITAF LIX1L LMAN1 LMBRD1 LMCD1 LMTK2 LMTK3 LOXHD1 LOXL2 LPAR4 LPCAT1 LPIN1 LRATD1 LRATD2 LRCH2 LRFN3 LRFN5 LRIG3 LRP1 LRP10 LRP12 LRP8 LRPPRC LRRC1 LRRC17 LRRC49 LRRC4C LRRC74A LRRCC1 LRRIQ1 LRRN3 LRRTM4 LSS LTBP1 LTBP3 LTBR LUC7L2 LUM LY6H LYPD6 LYSMD3 LYVE1 LZTFL1 MACIR MAGEA12 MAGEC1 MAK MAN2B1 MAN2C1 MANEA MAP1A MAP3K12 MAP3K13 MAP3K5 MAP3K9 MAPDA MAPK4 MAPK6 MAPK8IP1 MAPK8IP3 MAPKAPK5 MAPT MARF1 MARK4 MAS1L MAST1 MAST2 MASTL MATN2 MATR3 MAVS MBLAC2 MBOAT1 MBOAT7 MC5R MCF2L MCF2L2 MCM10 MCM2 MCM3 MCM5 MCPH1 MCTS1 MCUB MDC1 MDFIC MDGA1 MDH1 MDK MDM2 MEAF6 MED13L MEGF10 MELK MEPE METAP1 METTL14 METTL6 METTL9 MFN1 MGAT3 MGAT5B MGST3 MIB1 MICALL1 MICU3 MID1 MIER1 MIER3 MINDY3 MINK1 MIOS MIPOL1 MKI67 MLLT1 MLXIP MMGT1 MMP2 MMUT MN1 MNAT1 MNT MOCS2 MOGAT1 MORN2 MOSPD1 MOXD1 MPHOSPH9 MPP7 MPRIP MPZL2 MRC2 MRI1 MRPL19 MRPL30 MRPL40 MRPL42 MRPL44 MRPL45 MRPL46 MRPL50 MRPS14 MRPS21 MRPS24 MRPS30 MSH4 MTDH MTG2 MTMR10 MTMR6 MTNR1A MTREX MTSS2 MUC7 MVB12B MX2 MXRA5 MYBL2 MYCBP2 MYCL MYD88 MYEF2 MYG1 MYL9 MYLIP MYNN MYO10 MYO18A MYO1A MYO3A MYO3B MYO5B MYO6 MYO9B MYOF MYT1 N4BP1 N4BP2L1 N4BP2L2 NAB1 NALCN NALF2 NAPG NARS1 NAV1 NAV2 NAV3 NBAS NBR1 NCALD NCAM1 NCAPG NCAPH NCBP1 NCDN NCKAP1 NCOA4 NCOA6 NCOR1 NCOR2 NDC1 NDC80 NDST1 NDST2 NDST4 NDUFA1 NDUFA8 NDUFAB1 NDUFAF5 NDUFB5 NDUFS3 NEB NEBL NECAB1 NECAP1 NEDD1 NEFL NEFM NEIL3 NEK2 NEK9 NEO1 NETO1 NEU1 NEUROD4 NEUROG1 NFASC NFATC3 NFE2L1 NFIA NFIB NFYA NHEJ1 NHERF1 NHLH1 NHLH2 NID1 NID2 NIF3L1 NINL NIPAL3 NIPSNAP3A NISCH NKAIN2 NKD1 NLGN2 NLGN4X NLRP1 NMD3 NME5 NMNAT3 NNT NOC3L NOTCH1 NOTCH2 NOVA1 NPAS2 NPFFR2 NPM3 NPR3 NPTXR NQO1 NR1D1 NR2E1 NR2F1 NR3C1 NR4A2 NRAS NRCAM NRM NRN1 NRP1 NSMCE2 NT5C2 NT5DC1 NT5DC3 NUDCD1 NUDT12 NUF2 NUP214 NUP88 NUP93 NUPR1 NUSAP1 NXF1 NXPH4 OAT OBI1 ODC1 ODF2L OGN OIP5 OLFML1 OLFML2A OLFML2B OLFML3 OMD OPA1 OPCML OPRK1 OPRM1 OPTN OR1F1 OR1L8 OR2D3 OR2Z1 OR4A16 OR52M1 OR52N1 OR7A5 OR8B12 OSBPL10 OSBPL11 OSBPL1A OSBPL8 OSER1 OSGIN1 OSMR OSR1 OSTM1 OTUD6B OXSM P2RX5 P2RY12 P2RY13 PACS1 PAFAH1B2 PAFAH1B3 PAK1 PAK2 PAK5 PALLD PALM2AKAP2 PALS1 PAM PAMR1 PAPOLA PAPOLG PAPSS1 PAPSS2 PAQR8 PARVA PARVB PAX2 PAX6 PAXX PBK PBX4 PCBD1 PCCB PCDH10 PCDHB13 PCNT PCOLCE PCSK5 PCSK6 PDCD4 PDCL PDCL2 PDE10A PDE1A PDE3A PDE5A PDGFC PDGFD PDK1 PDPN PDPR PDZD2 PEA15 PEG3 PELI2 PEX12 PEX5L PF4 PGAP2 PGAP3 PGBD5 PGGHG PGM5 PHB2 PHF12 PHF2 PHF20 PHF6 PHGDH PHLDB1 PHYHD1 PHYHIPL PIANP PIAS3 PIBF1 PIGK PIGN PIGZ PIK3C2B PIK3R2 PIK3R3 PIP PIP4K2B PIP5K1C PITPNM2 PITPNM3 PIWIL1 PJA2 PKD1 PKMYT1 PKP4 PLA2G4D PLA2R1 PLAA PLAAT1 PLCD3 PLCL2 PLEKHA1 PLEKHA4 PLEKHA6 PLEKHA7 PLEKHB2 PLEKHG2 PLEKHG5 PLIN2 PLK1 PLK4 PLPP3 PLPPR2 PLRG1 PLXDC2 PLXNA1 PLXNA3 PLXNA4 PLXNC1 PMPCB PNPLA3 PNPLA8 POGLUT3 POGZ POLA2 POLB POLE2 POLK POLR1A POLR1D POLR2B POLR2C POLR2K POLR3E POLR3F POLR3H POMT2 PORCN POT1 POTEE POU3F2 PPARD PPAT PPFIBP1 PPFIBP2 PPHLN1 PPIL3 PPIL4 PPM1A PPM1D PPM1E PPM1J PPM1L PPME1 PPP1CB PPP1CC PPP1R12A PPP1R13B PPP1R14C PPP2CA PPP2R2A PPP2R2C PPP2R3C PPP2R5B PPP4R3B PPP6C PPRC1 PRC1 PRDM8 PRDX3 PRICKLE1 PRIM2 PRKAA1 PRKACA PRKACB PRKAG1 PRKCE PRND PROCR PROM1 PRORP PROSER3 PRP4K PRPF38B PRPF39 PRPF40A PRPS1 PRPS2 PRRC1 PRRX1 PRSS12 PRUNE1 PSAT1 PSD PSG6 PSMA1 PSMA4 PSMB5 PSMD14 PTBP2 PTCHD1 PTCHD4 PTDSS1 PTEN PTGDR PTGDS PTGFRN PTK2B PTN PTPN2 PTPN23 PTPRE PTPRK PTPRT PTS PTTG1 PTX3 PUS3 PWP1 PYROXD1 PZP QARS1 QDPR QTMAN RAB10 RAB11FIP2 RAB11FIP4 RAB27B RAB30 RAB33B RAB3C RAB3GAP2 RAB40B RAB4A RAB6B RAB9A RACGAP1 RAD51 RAD51AP1 RAD54B RAI1 RAI14 RALGPS2 RANBP3L RAP1A RAPGEF2 RAPGEFL1 RAPH1 RARB RASGEF1B RASGEF1C RASGRP1 RASSF2 RASSF6 RB1 RB1CC1 RBBP5 RBBP6 RBBP8 RBBP9 RBM11 RBM24 RBM26 RBM4 RBMS3 RBP1 RBPJ RCAN2 RCAN3 RCHY1 RCN2 RDH10 RECQL REEP6 RELCH RERE REST REXO1 RFFL RFTN2 RGP1 RGS2 RHBDL3 RHCG RHOBTB1 RHOBTB2 RHOBTB3 RHOD RHOJ RHOT1 RIMBP2 RIMS1 RIMS4 RIN3 RINT1 RIOK2 RIOX2 RIPOR1 RIPOR2 RIT1 RIT2 RLF RLIG1 RLIM RMI1 RNASE1 RNF125 RNF13 RNF138 RNF152 RNF168 RNF175 RNF217 RNF38 RNF4 RNF41 RNF44 RNFT2 RNGTT RO60 ROCK1 ROCK2 RORB ROS1 RPH3A RPL18 RPL30 RPN1 RPP30 RPRD1A RPRM RPS24 RPS6KA6 RRM2 RSBN1 RSF1 RSL1D1 RSPH9 RSPO3 RSU1 RTKN2 RUFY2 RUFY3 RUNX1T1 RWDD1 RXRA RYR1 RYR2 S1PR1 SACK1D SALL1 SAMD4A SAMHD1 SAMTOR SAT2 SATB1 SCAF1 SCAI SCAMP1 SCAMP5 SCD SCG2 SCLT1 SCML1 SCN2A SCN9A SCP2 SCRN3 SCUBE3 SCYL2 SDC2 SDC3 SDHAF3 SDK2 SEC22A SEC24D SEC61A2 SEMA3E SEMA4A SEMA4G SEMA6C SENP1 SENP8 SERAC1 SERBP1 SERP1 SERPINA7 SERPINB6 SERPIND1 SERPINE2 SERPINF1 SERPINH1 SESN3 SET SETD5 SEZ6L2 SF3B1 SFRP1 SFRP2 SGO1 SGO2 SGSM3 SH2B1 SH3GL2 SH3GL3 SHANK1 SHANK2 SHC4 SHISA2 SHISA5 SHOC1 SHQ1 SIAE SIDT1 SIN3A SIN3B SIPA1L1 SIRAL1 SIX1 SKA1 SKA2 SKA3 SKI SKIL SLC13A4 SLC16A14 SLC17A7 SLC19A2 SLC1A3 SLC22A12 SLC22A15 SLC22A23 SLC22A6 SLC22A8 SLC22A9 SLC24A2 SLC24A3 SLC25A17 SLC25A32 SLC25A4 SLC25A46 SLC26A5 SLC29A2 SLC2A12 SLC2A13 SLC30A9 SLC35A3 SLC35E1 SLC36A4 SLC39A6 SLC41A2 SLC44A1 SLC44A5 SLC47A1 SLC4A10 SLC4A3 SLC6A1 SLC6A13 SLC6A2 SLC6A20 SLC6A4 SLC6A5 SLC6A6 SLC7A11 SLC7A2 SLC7A3 SLC8A1 SLCO6A1 SLIT1 SLIT3 SLITRK5 SMAD6 SMAP1 SMARCA4 SMARCAD1 SMARCD3 SMC2 SMC3 SMC4 SMG5 SMG7 SMIM8 SMNDC1 SMPD3 SMPDL3A SMYD2 SNAP25 SNCAIP SNCB SND1 SNTG1 SNX13 SNX16 SNX2 SNX4 SOCS4 SORBS1 SORCS1 SORCS2 SOS1 SOSTDC1 SOX4 SOX5 SOX9 SP2 SP3 SPACA1 SPAG17 SPAG5 SPAST SPATA20 SPATA7 SPC24 SPC25 SPCS3 SPDL1 SPEN SPG21 SPIN1 SPOCK1 SPOCK3 SPOP SPRTN SPRY1 SPRY2 SPTAN1 SPTBN1 SPTBN2 SPTLC3 SPZ1 SRCAP SRD5A3 SRM SRP72 SRPK1 SRPX SRPX2 SRRM2 SRXN1 SSBP2 SSPN SSR2 SSR3 ST13 ST18 ST3GAL5 ST3GAL6 ST6GALNAC3 ST6GALNAC5 ST7 ST8SIA1 ST8SIA3 STAG1 STAG2 STAM2 STARD3NL STAT6 STAU2 STC1 STEAP4 STIM2 STK17A STK17B STK3 STK32C STOX1 STRA6 STRN3 STT3B STUM STX1A STXBP1 STYX SUCLG2 SUCO SUGCT SULF2 SULT1E1 SUMF2 SUPT6H SV2B SYN1 SYNCRIP SYNE2 SYNGR1 SYNGR4 SYS1 SYT1 SYT14 SYT16 SYVN1 TACC3 TAF2 TAF4 TAF7 TAF9B TAFA1 TANK TAOK2 TARS1 TAS2R13 TAS2R19 TAS2R20 TAS2R31 TAS2R39 TAS2R50 TATDN2 TAX1BP1 TBC1D15 TBC1D23 TBC1D31 TBL1XR1 TBR1 TCAIM TCIRG1 TCN2 TCOF1 TCP11L2 TCTN2 TDRD3 TDRD9 TEAD2 TEK TENM1 TENT5A TET3 TEX10 TEX13B TEX261 TEX9 TFAP2C TGFB3 TGFBI TGFBR2 TGFBR3 TGFBRAP1 TGIF2 TGM2 TGM3 TGOLN2 THADA THAP10 THAP2 THBD THSD4 THSD7A TICAM2 TIFA TIGAR TIMELESS TIMP1 TIMP2 TINAG TKT TKTL1 TLCD4 TLE1 TLE5 TLX1 TM2D2 TMCO1 TMED10 TMED2 TMEM100 TMEM106B TMEM168 TMEM178A TMEM182 TMEM184C TMEM200A TMEM256 TMEM26 TMEM263 TMEM268 TMEM59 TMEM68 TMEM94 TMEM95 TMEM9B TMF1 TMIGD1 TMOD1 TMPRSS6 TMTC1 TMTC4 TNIK TNRC6A TNRC6C TNS2 TNS3 TOMM22 TOP1 TOP2A TOR1B TOX TP53I3 TPCN1 TPP2 TPT1 TPX2 TRAF5 TRAPPC13 TRAPPC6B TRIB1 TRIM13 TRIM2 TRIM24 TRIM67 TRIM8 TRIO TRIT1 TRMT10C TRMT11 TRMT112 TRMT61B TRNT1 TRPC4 TRPM7 TRRAP TSC1 TSG101 TSGA13 TSNAX TSPAN13 TTC14 TTC21B TTC23L TTC28 TTC8 TTC9C TTK TTLL7 TTYH3 TUBB2A TUT7 TXNDC17 TXNL4B TYW3 UBA2 UBA3 UBA6 UBE2W UBE3A UBE4B UBLCP1 UBN1 UBR3 UBR4 UBR7 UBXN1 UCP2 UFD1 UGGT2 UGT2B15 UHRF1 ULK1 UNC13B UNC5C UQCRC2 USB1 USO1 USP1 USP16 USP3 UTP4 UVRAG VAMP2 VAMP4 VAPA VARS1 VBP1 VCPIP1 VEGFB VEPH1 VHL VIRMA VPS13A VPS37A VPS50 VRK1 VSNL1 VTA1 VWA3B VXN WASF3 WASHC3 WASHC5 WDCP WDR17 WDR26 WDR36 WDR41 WDR47 WDR7 WDR74 WDR75 WEE1 WFIKKN2 WNK1 WNK2 WNK3 WTAP WWC1 XIRP2 XPR1 XRCC5 XRN2 XYLT1 YAF2 YAP1 YIPF1 YIPF5 YLPM1 YPEL2 YTHDF3 YWHAB YWHAH ZBED8 ZBTB10 ZBTB11 ZBTB21 ZBTB33 ZBTB35 ZBTB4 ZBTB41 ZBTB47 ZC3H18 ZC3H6 ZC3H7B ZCCHC14 ZDHHC15 ZDHHC22 ZDHHC7 ZDHHC8 ZEB1 ZFAND1 ZFAND2A ZFAND6 ZFHX4 ZFP28 ZFP41 ZFPM2 ZFR ZGRF1 ZKSCAN3 ZMIZ1 ZMIZ2 ZMPSTE24 ZMYM2 ZMYM4 ZMYM6 ZNF10 ZNF138 ZNF140 ZNF142 ZNF143 ZNF148 ZNF175 ZNF223 ZNF277 ZNF280C ZNF318 ZNF32 ZNF335 ZNF33A ZNF385A ZNF385D ZNF41 ZNF410 ZNF416 ZNF420 ZNF423 ZNF442 ZNF461 ZNF480 ZNF510 ZNF529 ZNF561 ZNF567 ZNF569 ZNF581 ZNF583 ZNF585B ZNF595 ZNF606 ZNF610 ZNF614 ZNF615 ZNF616 ZNF624 ZNF627 ZNF641 ZNF644 ZNF649 ZNF670 ZNF675 ZNF680 ZNF7 ZNF70 ZNF761 ZNF768 ZNF804B ZNF841 ZNF92 ZNF93 ZNRF1 ZPBP2 ZPLD1 ZRANB2 ZWILCH ZWINT ZZEF1
Column: 12264_2021_770_MOESM6_ESM.xls-DAWN-Unnamed_1
Caption: Supplementary file 6 (XLS 655 KB)

Paper: PMC8783018 (part 9 of 9)
